Gene lists read by software from the paper's tables and supplementary files (Rummagene). Names were converted to human gene symbols, whatever the organism studied; row order is not kept.

Genes (6): IL6 GAPDH CYP1A1 CYP1B1 CYP1A2 IL22
Column: 12974_2025_3580_MOESM2_ESM.xlsx-Sheet1-Table_S2_Primer_sequences_used_for_qRT-PCR

Paper: PMC12619292
